Gene lists read by software from the paper's tables and supplementary files (Rummagene). Names were converted to human gene symbols, whatever the organism studied; row order is not kept.

Genes (1369): AAAS, ABCB6, ABCB8, ABCC1, ABCC2, ABCC3, ABCC4, ABCC5, ABCD3, ABCE1, ABCF1, ABCF2, ABCG2, ABHD12, ABHD16A, ACAA1, ACAD9, ACADVL, ACAT1, ACIN1, ACLY, ACOX1, ACSF3, ACSL3, ACTB, ACTN1, ACTN4, ACTR1B, ACTR3, ADAM10, ADAM15, ADAM17, ADAR, ADCY7, ADD1, ADGRA3, ADGRL2, ADIPOR1, ADPGK, ADSS2, AFDN, AGFG1, AGK, AGO2, AGPAT3, AGPAT5, AGPS, AGR2, AHCY, AHCYL1, AHNAK, AHSG, AIMP2, AK2, AKAP1, AKAP17A, AKR1B1, AKR1B15, AKR1C1, AKR1C3, ALAS1, ALCAM, ALDH18A1, ALDH1B1, ALDH3A1, ALDH3A2, ALDH5A1, ALDOA, ALG13, ALG2, ALG3, ALG5, ANAPC7, ANGEL2, ANLN, ANO6, ANXA1, ANXA10, ANXA11, ANXA2, AP1B1, AP1G1, AP3D1, APEH, AQP3, ARF4, ARL6IP1, ARL6IP4, ASPH, ATAD1, ATAD3B, ATG9A, ATL2, ATL3, ATP11A, ATP13A2, ATP13A3, ATP1A1, ATP1A2, ATP1B1, ATP2A2, ATP2A3, ATP2B4, ATP2C2, ATP5MF, ATP6V0A1, ATP6V1A, ATP8B1, ATP9A, ATPAF1, ATRN, ATXN2, AUH, AURKA, AVEN, B3GALT6, B4GALT1, B4GALT4, BAG1, BAG6, BAIAP2, BAIAP2L1, BCAP29, BCAT2, BCLAF1, BDH1, BMPR2, BOP1, BPNT1, BRD2, BRD7, BSCL2, BSG, BTN2A1, BUB3, BZW2, C1GALT1C1, C1orf116, C1orf159, C1orf35, C2CD2, C2CD2L, C3, C5orf22, C8orf33, C8orf82, C9orf78, CA12, CAND1, CANX, CAPN2, CAPN9, CAPZA2, CAPZB, CARS1, CASD1, CASK, CASP7, CAST, CAT, CBARP, CBR1, CBR3, CBS, CBX3, CCDC47, CCDC51, CCDC86, CCT2, CCT3, CCT4, CCT5, CCT6A, CCT7, CCT8, CD109, CD151, CD2AP, CD320, CD36, CD44, CD46, CD5, CD55, CD58, CD6, CD81, CD99L2, CDC37, CDC42, CDC50A, CDC73, CDCP1, CDH1, CDK11A, CDK5RAP1, CDKN2AIP, CDS1, CEACAM5, CEBPB, CEBPZ, CERT1, CES1, CFL1, CHCHD3, CHLSN, CHMP5, CHST12, CHST14, CIAPIN1, CIRSR, CISD2, CKAP4, CKMT1A, CLCC1, CLCN3, CLDN7, CLIC1, CLMN, CLPTM1, CLTC, CLUH, CMAS, CMBL, CMSS1, CNBP, CNNM2, CNNM4, CNOT12, CNP, COG1, COG7, COLGALT1, COMT, COMTD1, COPA, COQ6, COQ8B, CORO1C, CPLX2, CPNE1, CPNE3, CPOX, CPS1, CPSF1, CPSF6, CPT1A, CRIM1, CRLS1, CRYZ, CS, CSDE1, CSE1L, CSK, CSNK1G1, CSRP1, CSTB, CSTF2, CSTF3, CTAGE8, CTCF, CTNNA2, CTNND1, CTTN, CUL2, CUL3, CUL4A, CYC1, CYP1B1, CYP4F11, DAP3, DARS1, DBT, DCBLD2, DCPS, DCTN1, DCUN1D1, DCXR, DDR1, DDX1, DDX17, DDX19B, DDX21, DDX23, DDX24, DDX39A, DDX39B, DDX3X, DDX46, DDX5, DDX54, DDX6, DENR, DHCR24, DHRS1, DHRS3, DHX15, DHX29, DHX30, DHX36, DHX8, DIS3L2, DKC1, DLG1, DNAJA1, DNAJA2, DNAJC11, DNAJC3, DNAJC7, DNM1L, DPAGT1, DRAP1, DRG1, DSC2, DSC3, DSG2, DSG3, DSTN, DTYMK, DUSP23, DYNC1H1, ECHS1, EEF1A1, EEF1A2, EEF1G, EEF2, EFNB1, EFNB2, EFTUD2, EGFR, EGLN1, EHBP1L1, EI24, EIF2A, EIF2B3, EIF2S2, EIF2S3, EIF3A, EIF3B, EIF3C, EIF3D, EIF3M, EIF4A1, EIF4E, EIF4G1, EIF5, EIF5A, EIF5B, ELAC2, ELAVL1, ELL, EMC8, EML2, ENOSF1, ENPP1, ENTPD3, ENTPD7, EPCAM, EPHA1, EPHA2, EPHB2, EPHB3, EPHX1, EPRS1, EPS8, EPS8L2, ERAP1, ERAP2, ERBB2, ERBIN, ERCC3, ERCC5, ERI1, ERLIN2, ERMP1, ERN2, ERO1A, ERP29, ESYT1, ESYT2, ETF1, ETFA, ETHE1, EWSR1, EXOC5, EXOSC7, F11R, FAF2, FAM120A, FAM185A, FAM3C, FAM8A1, FAM91A1, FAR1, FARSB, FAS, FASN, FASTKD2, FASTKD4, FASTKD5, FAT1, FBL, FDFT1, FDX1, FDXR, FECH, FKBP4, FLAD1, FLII, FLNA, FLNB, FOXK1, FRK, FTO, FUS, FXR1, FXR2, FZD6, G6PC3, G6PD, GALNT3, GALNT6, GALNT7, GANAB, GAPDH, GART, GBA1, GBF1, GCLC, GCNT2, GDPD3, GEMIN2, GET3, GET4, GFM1, GFPT1, GGCX, GHDC, GLG1, GLIPR1, GLMP, GLRX, GLS, GLUD2, GMPPB, GMPS, GNB1, GNB2, GNL3, GNPAT, GNPNAT1, GOLGA3, GOLPH3, GORASP2, GOSR1, GPAT3, GPATCH1, GPATCH8, GPD2, GPRC5A, GPT2, GPX4, GRAMD1B, GRPEL1, GRPEL2, GRSF1, GSK3A, GSK3B, GSPT1, GSR, GSTK1, GSTP1, GTF2E2, GTF3C1, HACL2, HADHA, HADHB, HARS2, HAT1, HCCS, HCFC1, HDAC1, HDGF, HDGFL2, HDLBP, HEXB, HGS, HIBCH, HID1, HK2, HLA-A, HLA-C, HLCS, HMGB2, HMGB3, HMGCL, HMGCS1, HMOX2, HNRNPAB, HNRNPF, HNRNPH1, HNRNPH2, HNRNPK, HNRNPL, HNRNPLL, HNRNPM, HNRNPU, HNRNPUL2, HSD17B10, HSD17B12, HSP90AA1, HSP90AB1, HSP90B1, HSPA1A, HSPA4, HSPA4L, HSPA8, HSPA9, HSPD1, HSPH1, HTATIP2, HUWE1, IARS1, IARS2, IBA57, IDH1, IDH2, IDH3A, IDH3B, IFNGR1, IGF1R, IGF2R, IL2RA, IL6ST, ILKAP, IMMT, IMPDH2, INCENP, INPP5K, INTS6, IPO4, IQGAP1, IREB2, IRF3, ISG20L2, IST1, ITCH, ITGA2, ITGA3, ITGAV, ITGB1, ITGB2, ITGB4, ITGB6, ITGB8, ITM2B, ITPRIP, JAG2, JKAMP, JUP, KCNK1, KDSR, KHSRP, KIAA0319, KIAA2013, KIF13B, KIF22, KIF2A, KIF5B, KIRREL1, KNOP1, KRT13, KRT14, KRT17, KRT6B, KRT78, KRT86, KRTCAP3, KTN1, KYNU, L2HGDH, LACTB2, LAD1, LAMP1, LAP3, LARP1, LARP4B, LARP7, LARS1, LASP1, LCN2, LDHB, LDLR, LEMD2, LEMD3, LETM1, LGALS3BP, LIMCH1, LLGL2, LMAN2, LMNA, LMNB1, LNPEP, LONP1, LPAR2, LPCAT1, LPCAT2, LPP, LRBA, LRPPRC, LRRC47, LRRC59, LRRC8A, LRRC8D, LRRFIP1, LRWD1, LSM14A, LSS, LTBR, LUC7L, LUC7L2, LUC7L3, LYAR, LYN, LYPLA2, LYRM7, M6PR, MACO1, MAFF, MAP2K3, MAP2K7, MAP4, MAP7, MAP7D1, MAPK12, MAPRE3, MARCHF6, MARVELD2, MAT2A, MATR3, MAVS, MBOAT7, MCCC1, MCCC2, MCM3, MCM4, MCM6, MCMBP, MCTS1, MDH2, MED1, MEPCE, MET, METAP2, METTL16, MFAP3, MFN1, MFSD6, MGRN1, MGST1, MGST3, MIA2, MIA3, MILR1, MIPEP, MLPH, MLYCD, MMAA, MMP15, MOV10, MPHOSPH10, MPZL1, MRGBP, MRM1, MRM3, MRPL24, MRPL3, MRPL35, MRPL37, MRPL39, MRPL44, MRPL58, MRPS12, MRPS18A, MRPS27, MRPS5, MRPS7, MRPS9, MST1R, MTARC1, MTARC2, MTCH1, MTCH2, MTERF4, MTFMT, MTG1, MTHFD1, MTHFD1L, MTMR2, MTNAP1, MTRF1L, MUC13, MUC5AC, MUC5B, MVB12A, MYBBP1A, MYH14, MYH9, MYO1B, MYO1C, MYOF, MYORG, NAA10, NAA16, NAA25, NADK2, NADSYN1, NAMPT, NANS, NAPRT, NASP, NCSTN, NDC1, NDUFA10, NDUFAB1, NDUFAF4, NDUFAF5, NDUFS1, NDUFS2, NDUFS6, NECTIN2, NEDD4L, NHERF1, NHP2, NIBAN2, NIPSNAP1, NIT2, NLE1, NLN, NNT, NOC2L, NOL10, NOL6, NONO, NOP16, NOP56, NOP58, NOSIP, NOTCH3, NPC1, NPDC1, NPEPPS, NPLOC4, NPTN, NSDHL, NSF, NSRP1, NSUN2, NSUN5, NT5C2, NT5C3A, NT5DC3, NTPCR, NUBP1, NUCLEOLIN, NUDCD1, NUDT8, NUFIP2, NUP155, NUP50, NUP93, NUSAP1, OAS1, OCIAD1, OCIAD2, ODR4, OGDH, OGFR, OLA1, OPA1, OPA3, OSBPL2, OSBPL8, OSMR, OSTC, P4HA2, P4HB, PA2G4, PABPC4, PAF1, PAICS, PAK4, PALLD, PANX1, PARK7, PARN, PC, PCBP1, PCBP2, PCCA, PCCB, PCK2, PCYOX1, PCYT1A, PDCD6IP, PDE12, PDGFRA, PDIA3, PDIA4, PDLIM5, PEPD, PES1, PEX11B, PFAS, PFKP, PGK1, PGM2, PGM3, PGP, PGRMC1, PHAX, PHF23, PI4K2A, PICK1, PIGB, PINX1, PIP4P1, PITPNA, PITPNB, PITRM1, PKM, PLA2G4A, PLAUR, PLCD3, PLD3, PLEC, PLIN3, PLOD1, PLOD3, PLP2, PLPP2, PLPP6, PLS3, PLSCR1, PLSCR3, PMPCB, PNKD, PNKP, PNN, PNO1, PODXL2, POLDIP2, POLG2, POLR1F, POLR1G, PON2, POP1, POTEE, PPA2, PPIAL4E, PPIG, PPIL4, PPM1G, PPOX, PPP1R10, PPP2CA, PPP2R1A, PPP2R1B, PPP2R2A, PPP2R2B, PPP2R2C, PPP2R5C, PPP5C, PPP6R1, PRDX1, PRDX3, PRDX4, PRDX6, PREB, PREPL, PRKAA1, PRKAR2A, PRKRA, PRMT1, PRP4K, PRPF19, PRPF38B, PRPF40A, PRRC2C, PSAP, PSEN2, PSMB2, PSMB8, PSMC2, PSMC3, PSMD1, PSMD11, PSMD12, PSMD2, PSMD6, PSMD7, PSME1, PSME2, PSME3, PSME3IP1, PSME4, PSMG1, PTBP1, PTBP3, PTCD3, PTDSS1, PTGES, PTGES3, PTP4A2, PTPN1, PTPRA, PTPRC, PTPRE, PTPRG, PURB, PUS1, PUS7, PWP1, PYCR2, PYGB, QSOX2, RAB11FIP1, RAB14, RAB18, RAB21, RAB27B, RAB2A, RAB34, RAB3A, RABAC1, RABL6, RAC1, RAC2, RAC3, RACK1, RAN, RANBP1, RANBP9, RAP1A, RARS1, RARS2, RB1, RBBP5, RBBP7, RBM25, RBM27, RBM39, RCC1L, RCC2, RDH10, RDH13, REEP5, RETSAT, RFT1, RHBDD2, RHOA, RHOC, RHOF, RHOT1, RIOK2, RMDN3, RNF114, RNF128, RNF13, RNF149, RNF167, RNH1, RNMT, RO60, RPL10, RPL11, RPL12, RPL14, RPL17, RPL18, RPL18A, RPL23, RPL24, RPL27A, RPL28, RPL3, RPL32, RPL34, RPL36AL, RPL37A, RPL4, RPLP0, RPLP1, RPN1, RPP30, RPRD2, RPS11, RPS12, RPS16, RPS17, RPS2, RPS25, RPS27, RPS27A, RPS3, RPS3A, RPS4X, RPS5, RPS6, RPS8, RPUSD2, RRBP1, RRM1, RRP1B, RRP8, RRP9, RSBN1L, RSL1D1, RSRC2, RTF1, RTKN, RTN4, RTRAF, RUVBL1, RUVBL2, S100A10, S100A14, S100A16, S100A8, SACM1L, SAE1, SAFB2, SAMM50, SARAF, SARS2, SART1, SART3, SBNO1, SCAF1, SCAF11, SCCPDH, SDCBP2, SDHA, SDHC, SDR16C5, SEC22A, SEC23B, SEC23IP, SEC61A1, SEC61B, SEC62, SEC63, SEPTIN10, SEPTIN9, SERBP1, SF1, SF3A1, SF3A3, SFN, SFSWAP, SGPP1, SGTA, SH3PXD2B, SHMT1, SHMT2, SHTN1, SIGIRR, SIPA1L3, SKP1, SLC12A2, SLC12A8, SLC12A9, SLC15A4, SLC19A1, SLC1A4, SLC1A5, SLC20A1, SLC20A2, SLC23A2, SLC25A1, SLC25A10, SLC25A12, SLC25A20, SLC25A22, SLC25A4, SLC25A5, SLC25A6, SLC26A2, SLC26A6, SLC27A4, SLC2A9, SLC30A1, SLC31A1, SLC37A1, SLC38A10, SLC38A12, SLC38A7, SLC38A9, SLC39A10, SLC39A14, SLC3A2, SLC43A2, SLC44A2, SLC44A3, SLC45A4, SLC4A1AP, SLC4A7, SLC5A3, SLC5A6, SLC61A1, SLC67A1, SLC6A6, SLC7A1, SLC7A2, SLC9A1, SLCO4A1, SLK, SLMAP, SMAD2, SMARCA4, SMARCA5, SMC2, SMNDC1, SMPDL3B, SNAP23, SND1, SNRNP200, SNRNP70, SNRPN, SNU13, SNX1, SOAT1, SON, SORD, SPART, SPATS2L, SPCS2, SPG7, SPINT1, SPINT2, SPOUT1, SPPL2A, SPRY4, SPTAN1, SPTBN1, SPTLC1, SPTLC2, SQOR, SQSTM1, SREK1, SRP68, SRP72, SRP9, SRPK1, SRPRA, SRPRB, SRRM1, SRRM2, SRRT, SRSF1, SRSF11, SRSF3, SRSF4, SRSF9, SSB, SSU72, ST14, STAT1, STAU1, STBD1, STEAP1, STEAP3, STEAP4, STIP1, STK10, STK24, STOML2, STRAP, STRBP, STRIP1, STT3A, STT3B, STUB1, SUCLA2, SUCLG1, SUCLG2, SUN1, SUPT16H, SURF4, SURF6, SVIL, SYNCRIP, SYVN1, TACC1, TACO1, TACSTD2, TAF4, TAGLN2, TAOK1, TAOK3, TAPBP, TAPT1, TARS2, TBC1D15, TBL2, TC2N, TCEA2, TCERG1, TCIRG1, TCOF1, TCP1, TCTN3, TDRKH, TECR, TES, TEX264, TFAM, TFB2M, TGFBR2, THBD, THEM4, THEM6, THNSL1, THOP1, TIMM29, TIMM50, TIMMDC1, TIPRL, TJP2, TK1, TKT, TM9SF1, TM9SF2, TM9SF3, TMC6, TMC7, TMED7, TMEM106B, TMEM120A, TMEM131, TMEM154, TMEM161A, TMEM175, TMEM184A, TMEM192, TMEM209, TMEM214, TMEM248, TMEM259, TMEM62, TMOD3, TMPO, TMX4, TNFRSF10C, TNFRSF10D, TOMM70, TOP1, TPBG, TPRA1, TPX2, TRAP1, TRIM16, TRIM28, TRMT10A, TRMT10C, TRMT61A, TRMT61B, TSEN54, TSFM, TSLIG3B, TSPAN1, TSPAN13, TSPAN31, TSPO, TSPYL1, TST, TTC17, TTLL12, TUBA1A, TUBA1B, TUBA1C, TUBB2A, TUBGCP2, TUSC3, TWF2, TXLNA, TXLNG, TXN, TXNDC11, TXNDC12, TXNDC5, TXNRD1, U2AF1, U2AF2, U2SURP, UBA1, UBA6, UBE2D1, UBE2G2, UBE2L3, UBE2O, UBE3A, UBE4A, UBIAD1, UBXN4, UBXN8, UCHL1, UCK2, UGDH, UGP2, ULBP3, UNC45A, UNC93B1, UPP1, UQCRC1, UQCRC2, URI1, UROD, USO1, USP10, USP14, USP15, USP7, UTP14A, UTP14C, UTP15, UXS1, VAPA, VAPB, VARS1, VAT1, VCP, VDAC1, VDAC2, VDAC3, VKORC1, VKORC1L1, VMA12, VPS35, VRK1, VWA8, WAC, WASHC5, WDR1, WDR4, WDR43, WNT5A, XK, XPO1, XPOT, XRCC5, XRN2, YIPF4, YRDC, YWHAE, YWHAG, YWHAH, YWHAQ, YWHAZ, ZC3H15, ZC3H4, ZC3HAV1, ZC3HC1, ZCCHC17, ZDHHC13, ZDHHC18, ZDHHC23, ZDHHC4, ZRANB2
Column: media-2.xlsx-CS-Cys-ABPP-gene
Caption: conducted in 3 replicates in Jurkats cells. All MS data can be found in **Table S2**

Genes (696): ABCC1, ABCC3, ABHD10, ACADVL, ACIN1, ACTB, ACTN4, ADAM10, ADAM15, ADAM17, ADAM28, ADAM9, ADGRF1, ADGRL2, ADPGK, ADSS2, AGPAT5, AHSG, AIFM1, AKR1B10, AKR1B15, AKR1C1, AKR1C3, ALCAM, ALDH1A1, ALDH3A1, ALDH3A2, ALDH7A1, ALDOA, ALG3, ANP32B, ANXA1, ANXA10, ANXA2, APEX1, APMAP, APOH, AQP3, ARL6IP1, ARL6IP4, ARPC1A, ASPH, ATL3, ATP1A1, ATP1A2, ATP1B1, ATP1B3, ATP2A2, ATP2A3, ATP5F1E, ATP5MF, ATP5PD, ATP6V1B2, ATRN, AZGP1, B2M, B4GALT1, B4GALT5, B4GAT1, BACE2, BPNT2, BSG, BTD, C1GALT1, C1QBP, C1orf159, C1orf35, CA12, CAAP1, CACNA2D1, CACYBP, CADM4, CALR, CANT1, CANX, CAPNS1, CAPZB, CAST, CBR1, CBR3, CCDC47, CCT2, CCT3, CCT4, CCT7, CD109, CD151, CD276, CD320, CD36, CD44, CD46, CD55, CD59, CD68, CD81, CD99L2, CDC42, CDC50A, CDCP1, CDH1, CEACAM1, CEACAM5, CEACAM6, CEBPB, CEMIP2, CES1, CFH, CFL1, CHCHD2, CISD2, CKMT1A, CLCN3, CLIC1, CNBP, CNP, CNPY3, CNTN1, COX20, COX6B1, CP, CPD, CPOX, CPS1, CPSF6, CRELD2, CS, CSNK2B, CTSA, CTSB, CTSC, CTSD, CTSL, CXADR, CYP4F11, DAG1, DCBLD2, DDB1, DDOST, DDX42, DDX5, DECR1, DEK, DHCR7, DHRS9, DHX15, DIPK1A, DIPK2A, DKC1, DLAT, DLD, DNAJC10, DNAJC3, DPY19L1, DUT, ECH1, ECHS1, EDEM2, EEF1A1, EEF1A2, EEF1G, EEF2, EGFR, EIF2S3, EIF3B, EIF3M, EIF5A, ELAVL1, ELOVL1, EMB, EMC1, EMC6, ENO1, ENTPD3, ENTPD6, EOGT, EPCAM, EPDR1, EPHB2, EPHB3, EPHX1, ERAP1, ERAP2, ERBB2, ERGIC1, ERGIC2, ERGIC3, ERLIN2, ERMP1, ERO1A, ERP44, ETFA, ETFB, ETHE1, EXOSC7, F11R, F3, FAM20B, FAM3A, FAM3C, FARSB, FAS, FDXR, FIS1, FKBP2, FKBP4, FKBP9, FKRP, FOLR1, FSTL4, FURIN, FUT3, FZD6, G6PD, GAA, GALNT1, GALNT14, GALNT2, GALNT3, GALNT4, GALNT5, GALNT6, GALNT7, GAPDH, GBA1, GDPD3, GGCX, GGT1, GGT7, GLB1, GLG1, GLMP, GLUD1, GLUD2, GNAI2, GNAI3, GNPNAT1, GNPTG, GNS, GOLM1, GOLM2, GOT2, GPC1, GPD2, GPI, GPR107, GPRC5A, GRHPR, GRN, GRSF1, GSR, GSTP1, GUSB, HADHA, HDGF, HEXB, HFE, HLA-A, HLA-B, HLA-C, HMGB2, HMGCL, HNRNPA1L2, HNRNPA2B1, HNRNPAB, HNRNPD, HNRNPK, HNRNPU, HNRNPUL2, HS2ST1, HSD17B10, HSD17B12, HSD17B4, HSP90AA1, HSP90AB1, HSP90B1, HSPA1A, HSPA4, HSPA8, HSPA9, HSPD1, HYOU1, IARS2, ICAM1, IDH1, IDH2, IDH3A, IGF1R, IGF2R, IGSF8, IL10RB, ILF2, ITGA2, ITGA3, ITGA5, ITGA6, ITGAV, ITGB1, ITGB4, ITGB5, ITGB6, ITGB8, JAG2, JTB, KIAA2013, KIRREL1, KRT1, KRT10, KRT14, KRT17, KRT6B, KRT9, LAMA5, LAMP1, LAMP2, LAP3, LDHB, LDLR, LEMD2, LEPROT, LETM1, LGALS3BP, LMAN2, LMBRD1, LMNA, LMNB1, LMNB2, LNPEP, LONP1, LRP10, LRP11, LRRC59, LRRFIP1, LSR, LSS, LTBR, LTF, LUC7L2, LUC7L3, LY6D, LYPD3, LYRM7, M6PR, MAN1A2, MAN2A1, MBTPS2, MCCC2, MDH2, MEGF9, MELTF, MESD, MFAP3, MGAT1, MGAT2, MGST1, MGST3, MIA3, MIF, MILR1, MINPP1, MPZL1, MRPL19, MRPL38, MRPS17, MRPS22, MRPS7, MST1R, MTCH2, MUC13, MUC16, MUC5AC, MYORG, NAGPA, NAMPT, NCSTN, NDUFA10, NDUFA11, NDUFA7, NDUFAB1, NDUFB10, NDUFS1, NDUFV1, NECTIN1, NECTIN2, NECTIN4, NHP2, NIPSNAP1, NME1, NOMO2, NONO, NOP56, NOP58, NOTCH3, NPC1, NPM1, NPTN, NRCAM, NRP2, NSDHL, NT5E, NUP210, OAT, OCIAD1, OCIAD2, ODR4, OGDH, OGFOD3, OS9, P2RX4, P3H1, P4HA1, P4HB, PA2G4, PABPC4, PACC1, PCBP1, PCBP2, PCCA, PCNA, PCYOX1, PDHA1, PDIA3, PDIA5, PEBP1, PES1, PFN1, PGAM1, PGD, PGRMC1, PIGK, PIGT, PINX1, PITRM1, PKM, PLAU, PLAUR, PLBD2, PLD3, PLOD3, PLRG1, PLXNA1, PLXNB1, PLXNB2, PMPCB, PNKD, PODXL, POFUT1, POGLUT1, POMK, POTEE, PPIA, PPIAL4E, PPIB, PPIF, PPIG, PPP1CC, PPP2CA, PPT1, PRDX1, PRDX4, PREB, PRKCSH, PRNP, PROCR, PRPF38A, PRPF38B, PRSS23, PSAP, PSMA4, PSMA6, PSMD1, PSMD4, PSMD7, PSME3, PTGES3, PTGFRN, PTRH2, PTTG1IP, QSOX2, RAB18, RAB21, RAC3, RACK1, RALYL, RAP1B, RBM39, RCC2, RDH10, REEP5, RELL1, RHOA, RHOC, RNASET2, RNF13, RNF149, RNF167, RPL10, RPL10A, RPL11, RPL12, RPL13A, RPL14, RPL18, RPL18A, RPL22, RPL24, RPL27A, RPL3, RPL30, RPL32, RPL34, RPL36, RPL4, RPL5, RPL7A, RPL9, RPLP0, RPN1, RPS11, RPS12, RPS15A, RPS17, RPS2, RPS20, RPS21, RPS23, RPS28, RPS3, RPS3A, RPS4X, RPS5, RPS6, RPS8, RPSA, RRBP1, RSL1D1, RSRC2, RTN4, RUVBL1, S100A11, S100A14, S100A16, S100A8, SAFB2, SAMM50, SCARB2, SDHA, SDHB, SEC62, SEL1L, SEL1L3, SERINC3, SERINC5, SF1, SF3A2, SF3A3, SF3B1, SFN, SHMT2, SIGIRR, SLC12A7, SLC15A4, SLC19A1, SLC1A5, SLC25A12, SLC25A4, SLC25A5, SLC25A6, SLC30A1, SLC30A7, SLC35F6, SLC37A1, SLC39A14, SLC3A2, SLC44A1, SLC44A2, SLC44A3, SLC46A1, SLC5A3, SLC5A6, SLC7A1, SLIRP, SMNDC1, SMOC1, SNRPD3, SNU13, SNX1, SON, SORT1, SPINT1, SPINT2, SQOR, SREK1, SRPRB, SSB, SSRP1, ST14, ST3GAL1, ST3GAL4, STC2, STEAP3, STEAP4, STIM1, STOML2, STRAP, STS, STT3A, STT3B, SUCLG1, SUCLG2, SUMF1, SURF4, SYNCRIP, SYPL1, TACSTD2, TALDO1, TAPBP, TCP1, TF, TFAM, TFRC, THBD, THEM6, TIMCC, TIMP1, TM7SF3, TM9SF1, TM9SF2, TM9SF3, TM9SF4, TMED1, TMED4, TMED7, TMED9, TMEM106B, TMEM154, TMEM184A, TMEM248, TMEM33, TMEM59, TMEM87A, TMEM87B, TMPRSS11E, TMTC3, TNFRSF10A, TNFRSF10B, TNFRSF10C, TOMM70, TOP1, TOR1AIP1, TOR1AIP2, TPI1, TPRA1, TPST2, TPT1, TPX2, TRAP1, TSKU, TSPAN1, TSPAN13, TSPAN14, TSPAN6, TSPAN8, TUBA1A, TUBB2A, TXNDC15, TXNDC5, TXNRD1, U2AF2, UBA1, UBE2D1, UCHL1, UGDH, UGT8, ULBP2, ULBP3, UNC93B1, UQCRC1, UQCRC2, UQCRH, VAPA, VAT1, VCP, VDAC1, VDAC2, VDAC3, VNN1, VSIG10L, WDR1, WNT5A, XRCC5, XRN2, XXYLT1, YBEY, YWHAQ, YWHAZ
Column: media-5.xlsx-CS-Cys-TCEP-Gene
Caption: conducted in 3 replicates in Jurkats cells. All MS data can be found in **Table S5**

Genes (517): ABHD10, ACAD8, ACAT1, ACIN1, ACO2, ACOX1, ACSF3, ACSS1, ADAM10, ADAM15, ADAM17, ADAM9, ADPGK, AGPAT5, AHSG, AIFM1, ALCAM, ALDOA, ALG3, ANO6, APEX1, APMAP, APOH, ARL6IP1, ARL6IP4, ARPC1B, ATL3, ATP1A1, ATP1B1, ATP1B3, ATP2A2, ATP2B4, ATP5F1E, ATP6V1A, ATRN, B4GAT1, BCAM, BCLAF1, BPNT2, BSG, BST1, BTN2A1, BTN3A2, C1QBP, CADM1, CADM4, CALR, CANT1, CANX, CCAR2, CCDC47, CCT2, CCT3, CCT4, CCT5, CCT7, CCT8, CD109, CD151, CD28, CD38, CD46, CD48, CD5, CD53, CD55, CD59, CD6, CD69, CD7, CD70, CD72, CDC42, CDC50A, CFL1, CHCHD2, CHID1, CHST11, CISD1, CISD2, CLEC2B, CMSS1, CNPY3, CORO1A, COX20, CPD, CPOX, CPSF6, CPT1A, CPT2, CPVL, CR2, CRELD2, CS, CSGALNACT2, CSNK2B, CTSB, CTSC, CXADR, CYC1, DARS1, DDB1, DDX42, DDX5, DHCR7, DHX15, DKC1, DLAT, DNAJC10, DNAJC3, DUT, ECH1, ECI2, EEF1A1, EEF1G, EEF2, EIF2S3, EIF3B, EIF5A, ELOVL5, EMB, EMC6, EMC8, ENO1, ENPP1, EPHA3, EPHB2, ERAP1, ERAP2, ERGIC3, ERO1A, ERP44, ESYT1, ETFA, ETHE1, EXOSC8, F11R, FAM20B, FAM3C, FAS, FDFT1, FKBP2, FUT8, GALNT1, GALNT2, GALNT6, GALNT7, GANAB, GAPDH, GBA1, GLB1, GLG1, GLMP, GLUD1, GNAI2, GNAI3, GNB1, GNPTG, GNS, GOLM1, GOLM2, GOT2, GPA33, GPR107, GSTK1, GUSB, H6PD, HADHA, HCCS, HEXB, HIBCH, HLA-A, HLA-B, HLA-C, HNRNPA1, HNRNPA2B1, HNRNPC, HNRNPD, HNRNPH1, HNRNPK, HNRNPL, HNRNPM, HNRNPR, HNRNPU, HNRNPUL1, HNRNPUL2, HS2ST1, HSD17B10, HSD17B12, HSP90AA1, HSP90AB1, HSP90B1, HSPA8, HSPA9, HSPD1, HVCN1, HYOU1, IARS2, ICAM1, ICAM2, ICAM3, IDH2, IDH3A, IFNAR2, IFNGR1, IGF2R, IGSF8, IL1RAP, ITGA4, ITGA5, ITGA6, ITGAV, ITGB1, ITGB2, JAG2, JAM3, JTB, KHSRP, KIAA2013, KIRREL1, KRT1, KRT14, KRT2, LAMP1, LAMP2, LAP3, LCP1, LDLR, LEMD2, LGMN, LMAN2, LMNB1, LMNB2, LNPEP, LOC102724594, LONP1, LRP1, LRP8, LRRC59, LRRFIP1, LSAMP, LSS, LTF, LUC7L2, LUC7L3, LY9, LYRM7, M6PR, MACROD1, MATR3, MBTPS2, MCAM, MCCC2, MDH2, ME2, MELTF, MESD, MFSD6, MGAT1, MGAT2, MGAT5, MIF, MPZL1, MRC2, MRPS22, MTCH2, MTPAP, NAGPA, NAP1L1, NAPA, NCAM1, NCR3LG1, NDUFA10, NDUFA11, NDUFB10, NDUFS1, NDUFV1, NECTIN1, NECTIN2, NEK9, NHP2, NIPSNAP1, NOMO2, NONO, NOP56, NOP58, NOTCH2, NOTCH3, NPC1, NPTN, NSDHL, NSUN2, NUCLEOLIN, NUP210, OAT, OCIAD1, OCIAD2, OSTC, OXCT1, P3H1, P4HA1, P4HB, PA2G4, PABPC4, PACC1, PCBP1, PCBP2, PCCA, PCNA, PDIA3, PECAM1, PES1, PGAM1, PGAM5, PGK1, PI16, PIGK, PIGR, PIGT, PITRM1, PKM, PLAUR, PLBD2, PLG, PLOD3, PLRG1, PLXNB2, PMPCA, PMPCB, PODXL, POFUT1, POGLUT1, POMK, PPA2, PPIA, PPIB, PPIF, PPIG, PRDX4, PREB, PRKCSH, PRNP, PRPF38A, PRPF38B, PRPF40A, PSAP, PSMA6, PTK7, PTP4A2, PTPRC, PTRH2, QSOX2, RAB7A, RAC1, RAC2, RAET1L, RAP1B, RBM25, RBM39, REEP5, RHOA, RNF13, RNF149, RNF167, RPL10, RPL11, RPL12, RPL13A, RPL14, RPL17, RPL18, RPL18A, RPL23, RPL24, RPL27A, RPL28, RPL3, RPL30, RPL32, RPL34, RPL36, RPL4, RPL5, RPL7A, RPLP0, RPN1, RPS11, RPS12, RPS17, RPS2, RPS20, RPS28, RPS29, RPS3, RPS3A, RPS4X, RPS5, RPS6, RPS8, RPSA, RSL1D1, RSRC2, RTCB, RTN4, RTN4RL2, RUVBL1, SACM1L, SAFB2, SAMM50, SCARB2, SDF2, SDHA, SDHB, SDK2, SEC62, SEL1L, SEMA4D, SF1, SF3A2, SF3B1, SF3B3, SHMT2, SIRPG, SIT1, SLC12A7, SLC19A1, SLC1A4, SLC1A5, SLC25A1, SLC25A10, SLC25A5, SLC25A6, SLC26A6, SLC30A1, SLC39A10, SLC39A14, SLC3A2, SLC43A3, SLC44A1, SLC44A2, SLC5A3, SLC5A6, SLC7A1, SLCO3A1, SMU1, SNRNP40, SNRPB, SNRPD2, SNRPD3, SNU13, SON, SORD, SORT1, SPINT1, SPINT2, SPPL2A, SPTLC2, SQOR, SRP9, SRRM1, SSRP1, ST3GAL1, STIM1, STOML2, STT3A, STT3B, STX7, SUCLA2, SUCLG1, SURF4, SYNCRIP, SYPL1, TAPBP, TCP1, TF, TFAM, TFRC, THEM6, THY1, TIMM50, TM9SF2, TM9SF3, TMED1, TMED4, TMED7, TMED9, TMEM106B, TMEM248, TMEM87A, TOP1, TOR1AIP1, TPI1, TPST2, TRAP1, TSPAN14, TSPAN2, TUBA1A, TUBA1B, TUBB, TXNDC5, U2AF2, UQCRC1, UQCRC2, VAPA, VAT1, VCP, VDAC1, VDAC2, VDAC3, VIM, VLDLR, VSIR, XXYLT1, YBEY, YWHAQ, YWHAZ, ZDHHC4
Column: media-5.xlsx-CS-Cys-NAC-Gene
Caption: conducted in 3 replicates in Jurkats cells. All MS data can be found in **Table S5**

Paper: PMC10614875 (part 1 of 3)
